Source: Rummagene, which extracts columns of genes from supplementary tables. Genes are given as human symbols even where the study used another organism, and not in the table's order.

Genes (24): AHSG, AR, BGLAP, BMP4, CALCR, CLCN7, COL1A1, COL1A2, CTSK, CYP19A1, FDPS, IGF1, IL1RN, IL6, LRP5, MGP, MTHFR, NR3C1, P2RX7, PTH, TCIRG1, TNFRSF11B, TNFRSF1B, VDR
Column: tcrm-14-2029.nxml--Candidate_gene
Caption: a higher incidence of femoral neck fractures in Caucasians were shown in other studies.120,121 **Table 1**  Candidate genes associated with osteoporosisVDRER-αER-βCTCTRPTHPTHRCYP19CYP17GCRCaSRARTGF-β1IL-6IGF-IIL-1raOPGTNF-αswTNFR2COL1A1COL1A2BGLAPMGPAHSGApoEMTHFRP57 (KIP2)HLA-DR15PPARγFRA-1RUNX-2Klatho geneWRN (Werner syndrome gene)LRP5CTSKBMP4CLCN7TCIRG1FDPSP2X7

Paper: PMC6225907
